Paper: PMC6453901
Source: Rummagene, which extracts columns of genes from supplementary tables. Genes are given as human symbols even where the study used another organism, and not in the table's order.

Column: 41467_2019_9539_MOESM5_ESM.xlsx-Sheet1-Unnamed_9
Caption: be secreted and to be localized to the ECM (Fig. 1a, Supplementary Data 1, **2**)  Supplementary Data 2
Genes (299): ACTB, ADAM10, ADAM17, ADAM19, ADAM22, ADAM23, ADAM30, ADAM9, ADAMTS10, ADAMTSL3, ADIPOQ, AEN, AMBP, ANGPT1, ANGPT2, ANGPTL3, ANGPTL7, ANKFN1, ANXA1, ANXA4, ANXA7, APOH, ATRN, BCAN, BCKDK, BMP15, BRINP2, BRINP3, C3, C4B, CACNA1C, CALML5, CCDC171, CCL17, CCL2, CCL3, CD163, CD163L1, CD209, CDH18, CDON, CELSR1, CELSR2, CFHR1, CFHR2, CFP, CHL1, CHRNA7, CHRNB4, CLEC18B, CLEC2A, CLEC3A, CLEC3B, CLEC7A, CNBP, CNTNAP2, CNTNAP5, COL12A1, COL14A1, COL18A1, COL1A1, COL6A1, COL6A2, COMP, CR2, CRELD1, CSPG4, CST11, CSTA, CSTL1, CTSA, CTSD, CTSL, CTSS, CTSV, CUBN, CXCL12, DCBLD2, DCC, DLL1, DSCAM, ECM2, EGFLAM, ELSPBP1, EPGN, EPHA5, ERBIN, ERCC2, ESYT1, EYS, F12, F13A1, F9, FANK1, FAT1, FAT4, FBN3, FGB, FGFR3, FGG, FNDC1, FNDC3A, FREM2, FREM3, FRRS1, GABRG3, GDF10, GH2, GPC2, GPC6, GUCA1B, HAPLN3, HCFC1, HERC2, HGF, HGFAC, HMCN1, HMCN2, HSPG2, HTRA1, HTRA3, HTRA4, IGFALS, IGSF10, IGSF9, IL1RN, IL24, IL7, IL9, IMPG1, IMPG2, ISLR2, ITGB1, ITIH1, ITIH4, JAG1, KIRREL1, KY, LAMB1, LAMB2, LAMC2, LDLR, LEKR1, LGALS9, LGALS9B, LGI3, LGR6, LMAN1, LPA, LRFN4, LRIG2, LRIG3, LRIT2, LRP12, LRP3, LRP8, LRRC1, LRRC24, LRRC40, LRRC4B, LRRC4C, LRRC70, LRRD1, LTB, LTBP1, LY75, MBL2, MEGF10, MEGF6, MFAP1, MFHAS1, MMP13, MMP16, MMP2, MMP20, MMP21, MMP9, MRC2, MUC4, MUSK, MXRA5, MYH10, MYLK, NCAM2, NDNF, NEO1, NETO2, NGLY1, NID1, NOTCH1, NOTCH2, NOTCH3, NOTCH4, NPDC1, NPHS1, NPY1R, NRG2, NRP2, NRXN1, OGFOD1, OTOG, OVGP1, PCSK5, PDGFD, PHC3, PKD1, PKD1L2, PLAU, PLG, PLOD1, PLOD2, PLXDC1, PLXDC2, PLXNA1, PLXNB1, PLXNB2, PLXND1, PMP22, PSMD4, PSME4, PTPN13, PTPRD, PTPRQ, PTPRS, PTPRU, PXDN, PXDNL, ROBO1, ROBO2, ROBO3, ROR1, ROR2, RPTN, RSU1, SACS, SCAND3, SCUBE1, SEMA3E, SEMA4A, SEMA4D, SEMA4F, SEMA5A, SEMA5B, SERPINA1, SERPINA3, SERPINA4, SERPINB13, SERPINB3, SERPINB7, SERPINC1, SERPIND1, SERPINI1, SETMAR, SHOC2, SLC18A2, SLC46A1, SLC49A3, SLIT1, SLIT2, SMG9, SNED1, SPON1, ST14, SUZ12, SVEP1, TENM1, TG, TGFBI, TGM2, TGM3, THBS2, THBS3, THBS4, TIGD1, TIGD6, TLL2, TMPRSS15, TNFSF11, TNXB, TPO, TRIM9, TTN, UBC, UMOD, UNC5A, UNC5B, USH2A, VCAN, VIT, VLDLR, VWA3B, VWA5A, VWF, WFIKKN2, ZAN, ZBED8L, ZCCHC7, ZP1, ZP3

Column: 41467_2019_9539_MOESM6_ESM.xlsx-Sheet1-Unnamed_1
Caption: these genes did not display tissue-enriched expression (Supplementary Figs. 2 and 6, Supplementary Data **3**)  Supplementary Data 3
Genes (39): AURKB, BIRC5, BLM, CDC25C, CDC45, CDC6, CHAF1B, CKS2, CLSPN, DSCC1, DTL, ECT2, EXO1, FEN1, GINS2, KIF20B, KIF23, LBR, MCM4, MCM5, MKI67, MSH2, NASP, NEK2, PCNA, POLA1, PRIM1, RAD51, RANGAP1, RPA2, RRM1, RRM2, SLBP, SMC4, TIPIN, TTK, TYMS, UBR7, UNG

Column: 41467_2019_9539_MOESM6_ESM.xlsx-Sheet1-Unnamed_4
Caption: these genes did not display tissue-enriched expression (Supplementary Figs. 2 and 6, Supplementary Data **3**)  Supplementary Data 3
Genes (53): ABCA1, AMD1, AP1G1, AP2B1, AP2M1, AP2S1, AP3B1, AP3S1, ARCN1, ARF1, ARFGEF1, ATP7A, BET1, CAV2, CD63, CLCN3, CLN5, COG2, COPB1, COPB2, COPE, DNM1L, DOP1A, EGFR, GALC, GBF1, GNAS, GOSR2, ICA1, KIF1B, LMAN1, MON2, PPT1, RAB14, RAB2A, RAB5A, RAB9A, RER1, SNX2, SORBS3, SSPN, STAM, STX12, STX16, TMED2, TMX1, USO1, VAMP3, VPS45, VPS4B, YIPF6, YKT6, ZW10

Column: 41467_2019_9539_MOESM6_ESM.xlsx-Sheet1-Unnamed_10
Caption: these genes did not display tissue-enriched expression (Supplementary Figs. 2 and 6, Supplementary Data **3**)  Supplementary Data 3
Genes (53): ACSL1, ACTC1, ACTN3, ADCY9, AGL, AGRN, AKT2, BIN1, CNN3, CSRP3, DAPK2, DMD, DTNA, EPHB3, ERBB3, FDPS, FHL1, FLII, FOXO4, GAA, GNAO1, HDAC5, HSPB8, IFRD1, KCNH1, KCNH2, KIFC3, KLF5, LDB3, LPIN1, MEF2A, MYH11, MYH9, MYL1, MYLK, MYO1C, NAV2, PGAM2, PICK1, PRG4, PYGM, REEP1, RYR1, SH2B1, SMTN, SPDEF, SPHK1, SSPN, SVIL, TEAD4, TNNI2, TNNT2, WWTR1

Column: 41467_2019_9539_MOESM4_ESM.xlsx-Sheet1-Unnamed_9
Caption: of the matrisome (matrisome genes), we searched for predicted Schmidtea mediterranea transcripts that were annotated30,3**1**  Supplementary Data 1
Genes (177): A2ML1, ABHD12, ADAMTS20, ADAMTSL1, ADAMTSL3, AGRN, ANGPTL1, ANOS1, ASPN, ASTL, BMP2, BMP6, BMP7, BSPH1, C1QTNF3, CCL11, CCN2, CD109, CEL, CELA1, CLEC17A, CLEC18A, CLEC18B, CNTN2, COL11A1, COL11A2, COL13A1, COL15A1, COL18A1, COL1A2, COL21A1, COL24A1, COL28A1, COL2A1, COL4A1, COL4A2, COL4A3, COL4A5, COL4A6, COL6A3, COL6A5, COL6A6, COL7A1, COLEC10, COLEC11, CRIM1, CRISPLD1, CRISPLD2, CTSA, CTSB, CTSC, CTSD, CTSF, CTSL, CTSS, CTSV, CUBN, CXCL12, DCC, DDR2, DLL4, DMBT1, DNER, EFEMP1, EGFLAM, ELSPBP1, EPHA1, EPHA7, FBN2, FBXL13, FREM1, FST, GDF6, GLIPR1L1, GPC1, GPC4, GPC6, GTF2IRD2B, HMCN1, HMCN2, HSPG2, ICAM5, IGF1, IGFBP2, IGFBP7, IHH, IL18, INHBA, INHBE, KAZALD1, LAMA2, LAMB1, LAMC1, LAMC2, LOC400499, LOXL2, LOXL3, LOXL4, LPA, LRP1, LTBP2, MEGF6, MEP1A, MEP1B, MFGE8, MMP13, MMP19, MMP25, MMP28, MMP7, MRC1, MRPL20, MST1, MUC19, MUC2, MUC5B, MUC6, MXRA5, MYH7B, NCAM1, NCAM2, NELL2, NID2, NOG, NOTCH1, NOTCH2, NOTUM, NPHS1, NRG2, NRG3, NTN1, P4HA1, P4HA2, PAPLN, PCSK6, PGF, PI16, PLAU, PLG, PLOD3, POSTN, PRKAG1, PRSS1, PRSS12, PXDN, SBSPON, SDC2, SFRP2, SFRP5, SFTPA1, SLC29A2, SLIT3, SPARCL1, SPON1, TCAF2, TG, TGFBI, TGM5, TIMP1, TIMP2, TLL1, TLL2, TMPRSS15, TNC, TNXB, VCAN, VIT, VWDE, WFIKKN2, WIF1, WNT1, WNT11, WNT16, WNT2B, WNT4, WNT5B, ZAN
